Paper: PMC5062749 (part 1 of 6)
Source: Rummagene, which extracts columns of genes from supplementary tables. Genes are given as human symbols even where the study used another organism, and not in the table's order.

Column: Table2.XLSX-Nucleus_Accumbens-Ensembl
Caption: Differential gene expression analysis results with genes on the Y chromosome removed from the analysis. A list of sex-biased genes with the Y chromosome genes removed from the analysis. A fold change > 0 indicates the gene is expressed more highly in males and a fold change < 0 indicates the gene is expressed more highly in females  Click here for additional data file
Genes (231): ABCD4, ABCG2, ACADVL, ACO1, ACTL6B, ACTN2, ADAMTS1, ADCY2, ADD2, AGK, AHCYL1, AKAP13, ANG, ANKLE2, ANXA2, AP1G2, APLNR, AQP1, AQP4, ARHGAP29, ARHGDIB, ASMTL, ATP2B2, BDH2, BGN, C1R, C1S, CACNA2D3, CALB1, CAMKK2, CAT, CAV1, CD163, CD34, CD44, CD63, CD99, CEP164, CFI, CHI3L1, CIB1, CLDN5, CLU, COL11A1, COL1A2, COL4A5, COL6A1, COLEC12, CP, CRYM, CSGALNACT1, CTBS, CTSA, CX3CL1, CYB5R3, CYFIP1, CYP1B1, CYRIA, DBP, DCN, DDX3X, DEF8, DEPP1, DGKB, DGKI, DPYD, DPYSL3, DTNA, ECHDC2, EFEMP2, EFHC2, ELP4, EMCN, EMP2, ENC1, EPHX1, ERBB4, ETV5, EXTL3, FAM107A, FAS, FCGR3B, FLCN, FLT1, FN1, FSTL1, GABRB3, GABRD, GABRG2, GAD2, GFAP, GNG7, GYG2, HAPLN1, HELZ, HIC2, HIVEP2, HLA-A, HLA-F, HLA-G, HSDL2, HSPB8, ID1, ID3, IDH1, IFITM1, IFITM2, IFITM3, IGFBP7, IL13RA1, INPP5E, IQGAP1, ITGA7, ITGB4, ITPKB, KCNAB1, KCNAB2, KDM6A, LAMC1, LARGE1, LEPR, LGALS3, LGALS3BP, LIMK2, LRIG1, LRP10, LY96, LYN, LYVE1, MAD2L1BP, MAPKBP1, MECOM, MGP, MLC1, MS4A4A, NEDD4L, NEK9, NELFCD, NNAT, NOTCH3, NRXN3, NUP93, PCP4, PDE10A, PDE2A, PDLIM2, PECAM1, PENK, PHF11, PLAAT4, PLCL2, PLCXD1, PLSCR1, PLSCR4, PLTP, PLXNB2, PMP2, PNPLA4, POLA1, PPP1R1A, PPP2R5D, PPP3R1, PRKX, PRMT8, PSMC3, PTP4A1, PUDP, RAB29, RALGDS, RARB, RASGRP2, RFK, RGS14, RGS2, RGS4, RO60, S100A11, S100A12, S100A8, S100A9, SCPEP1, SCRG1, SERPINA1, SERPINA3, SERPING1, SEZ6L2, SF1, SLC16A1, SLC1A3, SLC24A3, SLC25A6, SLC26A2, SLC48A1, SLCO2B1, SMC1A, ST8SIA3, STAT3, STK3, STK38, SUCLG2, SYNGR2, TAGLN, TAGLN2, TAGLN3, TBC1D2B, TCF7L2, TGFBR2, TGM2, TIMP1, TM4SF1, TMBIM1, TMEM176B, TNFRSF25, TNS1, TRIM22, TRIOBP, TSPO, TULP3, TUSC3, TXNIP, TYK2, UGGT2, VIM, VSIG4, VWF, WASF2, WHRN, WNK1, YWHAZ, ZNF292, ZNF451

Column: Table2.XLSX-Nucleus_Accumbens-Symbol
Genes (240): ABCD4, ABCG2, ACADVL, ACO1, ACTL6B, ACTN2, ADAMTS1, ADCY2, ADD2, AGK, AHCYL1, AKAP13, ANG, ANKLE2, ANXA2, AP1G2, APLNR, AQP1, AQP4, ARHGAP29, ARHGDIB, ASMTL, ATP2B2, B2M, BDH2, BGN, C1R, C1S, CACNA2D3, CALB1, CAMKK2, CAT, CAV1, CD163, CD34, CD44, CD63, CD99, CEP164, CFI, CHI3L1, CIB1, CLDN5, CLIC1, CLU, COL11A1, COL1A2, COL4A5, COL6A1, COLEC12, CP, CRYM, CSGALNACT1, CTBS, CTSA, CX3CL1, CYB5R3, CYFIP1, CYP1B1, CYRIA, DBP, DCN, DDX3X, DEF8, DEPP1, DGKB, DGKI, DPYD, DPYSL3, DTNA, ECHDC2, EFEMP2, EFHC2, ELP4, EMCN, EMP2, ENC1, EPHX1, ERBB4, ETV5, EXTL3, FAM107A, FAS, FCGR3B, FLCN, FLT1, FN1, FSTL1, GABRB3, GABRD, GABRG2, GAD2, GFAP, GNG7, GYG2, HAPLN1, HELZ, HIC2, HIVEP2, HLA-A, HLA-C, HLA-E, HLA-F, HLA-G, HSDL2, HSPB8, ID1, ID3, IDH1, IFI27, IFITM1, IFITM2, IFITM3, IGFBP7, IL13RA1, INPP5E, IQGAP1, ITGA7, ITGB4, ITPKB, KCNAB1, KCNAB2, KDM6A, LAMC1, LARGE1, LEPR, LGALS3, LGALS3BP, LIMK2, LRIG1, LRP10, LY96, LYN, LYVE1, MAD2L1BP, MAPKBP1, MECOM, MGP, MLC1, MS4A4A, NEDD4L, NEK9, NELFCD, NNAT, NOTCH3, NRXN3, NUP93, PCP4, PDE10A, PDE2A, PDLIM2, PECAM1, PENK, PHF11, PLAAT4, PLCL2, PLCXD1, PLSCR1, PLSCR4, PLTP, PLXNB2, PMP2, PNPLA4, POLA1, PPP1R1A, PPP2R5D, PPP3R1, PRKX, PRMT8, PSMB8, PSMB9, PSMC3, PTP4A1, PTPRC, PUDP, RAB29, RALGDS, RARB, RASGRP2, RFK, RGS14, RGS2, RGS4, RO60, S100A11, S100A12, S100A8, S100A9, SCPEP1, SCRG1, SERPINA1, SERPINA3, SERPING1, SEZ6L2, SF1, SLC16A1, SLC1A3, SLC24A3, SLC25A6, SLC26A2, SLC48A1, SLCO2B1, SMC1A, ST8SIA3, STAT3, STK3, STK38, SUCLG2, SYNGR2, TAGLN, TAGLN2, TAGLN3, TBC1D2B, TCF7L2, TGFBR2, TGM2, TIMP1, TM4SF1, TMBIM1, TMEM176B, TNFRSF25, TNS1, TRIM22, TRIOBP, TSPO, TUBB, TULP3, TUSC3, TXNIP, TYK2, UGGT2, VIM, VSIG4, VWF, WASF2, WHRN, WNK1, YWHAZ, ZNF292, ZNF451

Column: Table2.XLSX-Cerebellum-Ensembl; Table2.XLSX-Cerebellum-Symbol
Genes (57): ADCY1, AKAP17A, ASMTL, ATP11C, AVPI1, CD99, COMP, CT45A10, CT45A3, CYP39A1, DDX3X, DHRSX, DMAP1, EIF3B, FAM24B, GCSAML, GLDC, GPR83, H3-3A, IFNE, IL1RAPL1, ING2, KCNMA1, KDM5C, KDM6A, LDHA, LINGO4, LRRC3B, MAL2, NLRP2, NMNAT3, PCSK9, PDE1A, PIN4, PIWIL2, PLCXD1, PLS1, POTEM, PPARD, PUDP, RAB11FIP2, RET, RPRML, RPS4X, SCRT2, SLC25A6, SNCA, SSX2IP, STS, SYN2, TCEAL3, USP9X, WNT2, XBP1, ZBED1, ZBTB16, ZRSR2

Column: Table2.XLSX-Anterior_Cingulate_Cortex-Ensembl
Genes (1648): A2M, AAGAB, AAMDC, AASDHPPT, ABCB4, ABCB9, ABCC3, ABCC6, ABCD4, ABCE1, ABCF1, ABCG2, ABHD10, ABHD13, ABHD14B, ABI1, ABI2, ABR, ABRAXAS2, ACACB, ACADL, ACAN, ACAT2, ACLY, ACOT7, ACOT8, ACSM1, ACSM3, ACTG1, ACTL6B, ACTL8, ACTR1A, ACTR2, ADAM33, ADAM7, ADAM9, ADAMTSL4, ADGRA2, ADGRB3, ADGRL2, ADH1B, ADH5, ADISSP, ADK, ADNP2, ADO, ADRA1D, ADSL, ADSS2, AFF1, AGA, AGK, AGRN, AHCY, AK5, AK9, AKAP3, AKAP8, AKT3, AKTIP, ALAS1, ALCAM, ALDH3B1, ALDOA, ALG13, ALG5, ALOX12, ALX3, AMBRA1, AMDHD2, ANAPC10, ANAPC5, ANK2, ANKH, ANKMY2, ANKRD12, ANKRD16, ANKRD40CL, ANKRD6, ANP32A, ANXA13, ANXA2, ANXA7, ANXA9, AOX1, AP1G1, AP1S1, AP2M1, AP3B2, AP5M1, APEX1, API5, APLP2, APOBEC2, APPL1, ARAP1, ARF4, ARF5, ARFGEF1, ARFGEF3, ARFIP2, ARHGAP33, ARHGDIG, ARHGEF1, ARHGEF15, ARHGEF9, ARID4A, ARIH1, ARL1, ARL8B, ARMC8, ARPC1A, ARPP21, ARR3, ARSD, ASB4, ASB9, ASCL3, ASGR2, ASMT, ATF2, ATG101, ATG12, ATG13, ATG5, ATL2, ATMIN, ATN1, ATOSB, ATOX1, ATP2A1, ATP2A3, ATP5F1A, ATP5MC1, ATP6V0A1, ATP6V0B, ATP6V0C, ATP6V0D1, ATP6V1A, ATP6V1B2, ATP6V1C1, ATP6V1E1, ATP6V1G2, ATRX, ATXN7L3B, AZIN1, B2M, B3GALNT1, B3GALT1, B4GALT1, B4GALT6, BABAM1, BABAM2, BBS5, BCAM, BCAP29, BCKDHA, BCKDK, BCL2L1, BCLAF1, BCLAF1P2, BECN1, BEX1, BEX4, BGN, BHLHE40, BICD2, BIRC5, BLK, BLTP1, BLTP3B, BMP1, BMP7, BMPR2, BNIP3, BPNT2, BRCC3, BST2, BTF3L4, BTN3A1, BTN3A2, BUB3, BZW1, C11orf16, C11orf21, C1QBP, C1orf21, C1orf216, C4orf33, C5orf22, C7, C8B, C8orf33, C9, CAB39, CACFD1, CACNA1I, CACNB2, CALB2, CALY, CAMK1G, CAMK2D, CAMKK2, CAMSAP1, CAMSAP2, CANX, CAP2, CAPN6, CAPN9, CAPRIN1, CAPZA2, CAPZB, CARD14, CARS1, CASD1, CASP10, CASR, CAV1, CAVIN3, CBLN3, CCDC25, CCDC28A, CCDC28B, CCDC32, CCDC97, CCL16, CCL17, CCL18, CCN3, CCNB1, CCND2, CCNG2, CCNH, CCNJ, CCNT2, CCR4, CCR7, CCSER2, CCT2, CCT5, CD164, CD200, CD207, CD24, CD248, CD33, CD34, CD40, CD48, CD59, CD6, CDA, CDC14A, CDC25A, CDC27, CDC37L1, CDC40, CDC50A, CDC5L, CDH10, CDH15, CDHR5, CDK17, CDK5, CDK7, CDK8, CDKN2A, CDKN2D, CDR2, CDV3, CEACAM5, CEACAM6, CEACAM7, CELSR3, CENPX, CEP170, CEP55, CEP57, CEP68, CERS6, CETN2, CETP, CFAP20, CFB, CHCHD2, CHCHD7, CHDH, CHIC1, CHMP1B, CHN1, CIAO2B, CIDEB, CIMIP6, CKAP5, CLASP2, CLCA1, CLCN3, CLCN4, CLCN7, CLDN18, CLDN4, CLDN8, CLINT1, CLPP, CLPTM1, CLTC, CMA1, CMAS, CMKLR1, CNBP, CNGB3, CNIH4, CNMD, CNOT7, CNOT8, CNST, CNTN1, CNTNAP2, COA1, COL11A2, COL1A1, COL6A1, COL8A2, COLEC10, COMMD10, COMMD9, COPS2, COPS8, COQ10B, COQ8B, CORO1A, CORO1C, COX6A1, COX6C, COX8A, CPB1, CPSF2, CREB1, CREM, CRHBP, CRHR2, CRIP2, CRLF2, CSF1, CSH1, CSHL1, CSNK1A1, CSNK1D, CSNK2A1, CSPG4, CST7, CSTF2T, CTAG1A, CTAG1B, CTAG2, CTDSPL2, CTF1, CUEDC2, CUL2, CUL3, CUTC, CXADR, CYB5B, CYC1, CYP21A2, CYP2C18, CYP2C9, CYP3A4, CYP3A7, CYP4F2, CYRIA, CYSRT1, CYTL1, DAGLB, DAPK2, DAZAP2, DCHS1, DCK, DCTD, DCTN4, DCTPP1, DCUN1D4, DCX, DDA1, DDOST, DDT, DDX10, DDX11, DDX42, DEFA4, DENND1C, DENND2D, DENND5B, DERL1, DGUOK, DHCR24, DHPS, DHRS11, DHRS7B, DHX15, DLAT, DLD, DLEC1, DLG1, DLG3, DLGAP1, DMWD, DNAJA1, DNAJA3, DNAJB9, DNAJC10, DNAJC12, DNAJC18, DNAJC6, DNAJC7, DNM3, DOCK6, DOK1, DPP3, DPP8, DPY19L1, DPYSL4, DR1, DRD3, DUSP3, DVL2, DYNC2LI1, DYRK2, EAPP, EBF1, EBF3, EBLN2, EDA, EDDM3B, EDEM3, EEF1E1, EFCC1, EFEMP2, EFR3A, EHD1, EIF1, EIF2B3, EIF2S1, EIF3I, EIF3J, EIF4B, EIF4E3, EIF4G3, EIF5A, EIF5AL1, EIPR1, ELMO1, ELMO2, ELOVL4, ELP5, EMB, EMC1, EMC3, EML1, ENC1, ENO1, ENPP4, ENSA, ENY2, EOLA1, EOLA2, EPAS1, EPB42, EPCIP, EPHA4, EPHX3, EPPIN, EPS8L1, EPX, ERBB4, ERC2, ERGIC1, ERI3, ERO1A, ESR1, ESR2, ETF1, EXOSC4, EXOSC5, EXTL2, F5, FAM107A, FAM114A1, FAM13A, FAM162A, FAM168B, FAM32A, FAM76B, FANCA, FARSA, FASLG, FASTK, FBXL15, FBXO21, FBXO28, FBXO3, FBXO34, FBXW11, FBXW2, FCAR, FCGBP, FDFT1, FDPS, FEN1, FEV, FGF1, FGF12, FGF14, FGF18, FGF23, FGF5, FHL1, FJX1, FKBP10, FKBP11, FLCN, FLNA, FLNB, FLOT1, FMO2, FOXC2, FOXD2, FOXI1, FOXJ3, FRMD3, FSD1L, FUCA1, FXR1, FXYD2, FXYD5, FYCO1, FYTTD1, FZD9, G2E3, G3BP2, GABARAPL2, GABRA5, GABRB3, GABRD, GAD1, GADD45GIP1, GALNT1, GALNT2, GAPDH, GATB, GATD3, GCLC, GDAP1, GDF15, GDI2, GEMIN2, GET3, GFI1, GFM2, GFPT1, GGT5, GH1, GH2, GHITM, GIN1, GJA4, GJB3, GLB1, GLO1, GLOD4, GLP1R, GLS, GLYAT, GMFB, GMPR2, GNAQ, GNB5, GNGT2, GOLGA5, GOLT1B, GORASP2, GP1BA, GPAA1, GPHN, GPNMB, GPR153, GPR22, GPR3, GPRASP1, GPS1, GPS2, GPX1, GPX4, GRIA1, GRIK1, GRIN2A, GRIN2B, GRPEL1, GSPT1, GTF2B, GTF2F1, GTF2H1, GTF2H5, GTF3C3, GTPBP4, GTPBP6, GTSE1, GUCY1B1, GULP1, GYPC, GZMA, HACD3, HAND2, HAP1, HBB, HBS1L, HCCS, HCRTR2, HGD, HHIPL2, HIC1, HIC2, HIGD1B, HIGD2A, HIKESHI, HKDC1, HLA-A, HLA-C, HLA-F, HMCES, HMG20B, HMGB3, HMGCR, HMGCS1, HMGN4, HMOX2, HNRNPA3, HNRNPC, HOXA11, HOXB8, HPCAL1, HRG, HS2ST1, HSD11B2, HSD17B14, HSF2, HSP90AB1, HSPA13, HSPA14, HSPA4, HSPA4L, HSPD1, HTATSF1, HTD2, HTN3, HTR4, HTRA2, HYAL4, HYCC1, ICA1L, ICAM4, IDH3A, IDH3B, IDI1, IDS, IFI27, IFITM1, IFNA10, IFNA14, IFNA16, IFNA17, IFNA2, IFNA4, IFNA5, IFNA7, IFNG, IL15, IL1RN, IL20RB, IL22RA1, IL2RG, IL36A, IL9, ILF2, ILRUN, IMP3, IMP4, IMPA1, INPP4A, INPP5A, INSIG1, INSIG2, IQGAP1, ISCA1, ITGA10, ITGA7, ITGB4, ITIH5, ITM2A, ITPA, ITPR3, IVL, JAKMIP2, JMJD1C, JPT1, KBTBD2, KBTBD4, KCNAB1, KCNH6, KCNIP2, KCNJ3, KCNJ5, KCNJ8, KCNMB1, KCNMB3, KCTD16, KDELR2, KERA, KHNYN, KIAA0586, KIAA1549L, KIF20A, KIF2A, KIF3C, KIF4A, KIFAP3, KIR3DL1, KISS1, KLF9, KLHL7, KLK10, KLK13, KLK14, KLK2, KMT2B, KPNA1, KPNA3, KPNA5, KPNB1, KRT12, KRT35, KRT5, KRTAP1-1, KRTAP1-3, KSR1, L3MBTL1, LAMA3, LAMB2, LAMC2, LANCL1, LANCL2, LAP3, LCAT, LCMT1, LDHA, LDHB, LECT2, LEF1, LEPROTL1, LETMD1, LGALS8, LHX6, LIAS, LIMS2, LMBR1, LMBRD1, LMBRD2, LMNA, LMO4, LOC102724023, LORICRIN, LOX, LPO, LRP10, LRP12, LRP5, LRP8, LRRC7, LRRC8B, LSM12, LSM4, LSM7, LTBP2, LTK, LY6G5C, LYPLA1, LYRM1, MACO1, MACROH2A1, MAD2L1BP, MAGEC1, MAGED1, MAGEH1, MAGI1, MAK16, MAN1A1, MAN1A2, MAP1LC3B, MAP2K1, MAP2K4, MAP2K7, MAP3K20, MAP4, MAP4K1, MAPK1, MAPK10, MAPK6, MAPK9, MARCHF5, MARCHF6, MARCHF7, MARCKS, MASP1, MAST4, MAT2B, MBNL2, MC1R, MC2R, MCAT, MCF2, MCTP1, MDH1, MEAF6, MEAK7, MED12, MED13L, MED21, MED6, MED7, MED8, MEF2A, MEF2C, METTL13, MFAP4, MFF, MFN1, MFN2, MFNG, MFSD12, MGST2, MIER2, MIER3, MIF, MINDY3, MKI67, MKRN1, MKS1, MLH1, MLLT11, MMP19, MMP25, MMP26, MMP7, MOB4, MORF4L2, MPHOSPH9, MPI, MPO, MPP1, MPZ, MRPL13, MRPL17, MRPL35, MRPL39, MRPL44, MRPL46, MRPL49, MRPS10, MRPS11, MRPS17, MRPS2, MRPS27, MRPS30, MRPS34, MRPS35, MRPS7, MRS2, MS4A12, MS4A2, MS4A5, MSH2, MSMO1, MSR1, MSRB3, MTCH2, MTDH, MTMR2, MTMR4, MUC1, MUC16, MUC3A, MUC4, MUTYH, MVK, MVP, MYB, MYH14, MYH15, MYH2, MYO16, MYO7A, MYOM1, MYSM1, N4BP2L1, NAA50, NAALADL1, NAGK, NALF2, NAMPT, NAPG, NAV3, NBN, NCK1, NCOA1, NCOR1, NCOR2, NDFIP2, NDN, NDRG3, NDUFA2, NDUFAF4, NDUFB11, NDUFB6, NDUFS3, NECAP1, NECTIN3, NEDD8, NEGR1, NEK8, NFATC1, NFKB2, NFYB, NFYC, NHSL1, NID1, NIPSNAP1, NIPSNAP2, NKX3-1, NLGN1, NNAT, NNT, NOAZFP, NOLC1, NOMO3, NONO, NOP10, NOP16, NOTCH3, NOVA1, NOX1, NPIPA1, NPIPA2, NPIPA3, NPIPA5, NPIPA7, NPIPA8, NPIPA9, NPR3, NPTN, NQO1, NR0B2, NR5A2, NRBP1, NRIP1, NSDHL, NSF, NSG1, NSG2, NTF3, NTRK3, NUDT11, NUDT21, NUDT4, NUDT4B, NUP210, NUP50, NUP58, NYX, OAS3, OASL, OAZ1, OAZ2, OLAH, OPA1, OPCML, OPN1SW, OR3A1, OR7C1, ORC1, ORC4, ORC5, OSBP, OSTM1, OTUB1, OXR1, P2RY2, P3H1, P4HB, PADI4, PAFAH1B1, PAFAH1B3, PANK3, PANX1, PAPPA, PAPSS2, PARD3, PARP12, PASK, PATL1, PATZ1, PAX3, PAX8, PBX1, PBXIP1, PCCB, PCDHA9, PCDHB12, PCLAF, PCMT1, PCYT1B, PDCD6, PDE4B, PDGFRB, PDHB, PDIA6, PDK2, PDS5A, PDS5B, PDZK1IP1, PEF1, PELO, PENK, PEX11B, PEX14, PEX19, PEX2, PEX3, PEX5, PFDN2, PGAM1, PGAM4, PGF, PGK1, PGM2L1, PGR, PGRMC1, PHF8, PIAS1, PIAS2, PID1, PIH1D1, PIK3CA, PIK3CB, PIK3CD, PIK3R1, PIN1, PISD, PITHD1, PIWIL2, PJA2, PKIA, PKLR, PLA2G5, PLAA, PLAAT1, PLCB1, PLCD1, PLCL2, PLD3, PLK2, PLOD1, PLPPR4, PMM1, PMPCA, PNLIP, PNMA8A, PNO1, PODNL1, POFUT2, POLB, POLE3, POLQ, POLR2C, POLR2E, POLR2G, PON1, POP7, POPDC2, POU2F2, POU3F1, POU5F1, POU5F1B, PPIF, PPIL2, PPIP5K1, PPM1A, PPM1E, PPP1CA, PPP1R2B, PPP2CA, PPP2R2A, PPP2R5C, PPP2R5E, PPP3CB, PPP3R1, PPP6C, PQBP1, PRDX3, PREPL, PRKACB, PRKAG2, PRKAR1A, PRKCB, PRKD2, PRKDC, PRKX, PRMT2, PRMT2IP, PRMT5, PRNP, PROP1, PRP4K, PRPF18, PRPS1, PRR16, PSD3, PSG5, PSG6, PSG9, PSIP1, PSMB1, PSMB3, PSMB4, PSMB5, PSMB6, PSMC3, PSMC3IP, PSMC6, PSMD10, PSMD11, PSMD8, PSPC1, PSTPIP1, PTAFR, PTGES, PTGES3, PTH, PTP4A1, PTPN11, PTPN4, PTPRD, PTPRH, PTPRR, PUF60, PUM1, PXDN, RAB11FIP2, RAB14, RAB21, RAB22A, RAB28, RAB33A, RAB3B, RAB3GAP1, RAB5A, RAB6A, RAB6B, RABAC1, RABEP1, RABIF, RAD1, RAD21, RAD51C, RAD54L, RAE1, RAMP2, RANBP2, RANBP9, RANGAP1, RAP1GDS1, RASA1, RASL12, RBBP4, RBFOX2, RBM11, RBM12, RBM18, RBM22, RBM23, RBM25, RBPMS, RCOR3, REEP1, REEP5, REXO2, RFC3, RFX1, RGPD1, RGPD2, RGPD3, RGPD4, RGPD5, RGPD6, RGPD8, RGS1, RGS3, RGS4, RGS7, RHAG, RHO, RHOA, RHOT1, RICTOR, RIOK3, RIOX2, RIT2, RMND1, RNASE2, RNASE3, RNASEH1, RNASET2, RND3, RNF103, RNF14, RNF146, RNF186, RNF19B, RNF34, RNF38, RNF41, RNMT, ROBO3, ROR1, RPA2, RPA3, RPL29, RPP14, RPRD1A, RPS4X, RPS6KA3, RPS6KC1, RRAGB, RRM1, RRN3, RRP15, RSBN1, RTEL1, RTN3, RWDD2A, S100A14, SACS, SAE1, SAGE1, SARDH, SARS1, SCAF8, SCAMP1, SCAND1, SCG2, SCMH1, SCNN1B, SCRIB, SDHAF1, SDHB, SDHC, SEC13, SEC23A, SEC23IP, SEC24B, SEH1L, SELENOT, SELENOW, SEMA3G, SEPHS2, SEPSECS, SEPTIN11, SERINC3, SERPINF1, SERPINF2, SESN3, SETX, SF3A3, SF3B5, SFTPB, SGCA, SGPP1, SH2D3A, SHOC2, SIAH1, SIGLEC7, SIM2, SKAP2, SKIC3, SKP1, SLAIN2, SLBP, SLC19A1, SLC1A1, SLC1A7, SLC22A2, SLC22A6, SLC25A11, SLC25A14, SLC25A27, SLC25A3, SLC25A32, SLC25A36, SLC25A46, SLC26A3, SLC2A13, SLC2A4RG, SLC34A1, SLC35B1, SLC39A6, SLC39A8, SLC44A5, SLC4A8, SLC6A15, SLC6A2, SLC7A5, SLC9A6, SLK, SMAD2, SMAD6, SMAP1, SMARCA1, SMARCA2, SMIM7, SMO, SMS, SMTN, SMYD3, SNAI1, SNAP25, SNAPC3, SNCA, SNED1, SNRPB, SNUPN, SNW1, SNX10, SNX17, SNX2, SNX4, SOCS5, SOD1, SORBS3, SOX13, SOX17, SP140, SPAG11A, SPAG11B, SPATA7, SPG21, SPINK5, SPINT2, SPIRE1, SPN, SPRED1, SPTBN1, SPTLC1, SQLE, SRCAP, SRD5A1, SRP72, SRPK2, SRPK3, SRRM2, SRSF10, SRSF3, SRSF7, SS18L2, SSBP2, SSH3, SSR2, SST, SSX2IP, SSX3, ST3GAL4, ST3GAL5, ST6GALNAC2, ST6GALNAC5, STAG3, STAU2, STIP1, STMN1, STOML2, STX4, STXBP5, STYK1, STYXL1, SUCLG1, SULT1B1, SULT1C2, SULT2A1, SUPT16H, SUPT4H1, SUSD4, SYCP1, SYDE1, SYMPK, SYN2, SYNJ1, SYNPO, TAB1, TACR1, TACSTD2, TAF7, TAF9, TAF9B, TAGLN3, TAS2R9, TASP1, TBC1D9, TBCB, TBCC, TBL1X, TBL1XR1, TBX1, TBX2, TBX21, TBX5, TCAIM, TCEAL1, TCERG1, TCF3, TCF7, TCHH, TCIRG1, TENT5C, TES, TFAP2A, TFEB, TFPI2, TGFBR2, TGIF2, THAP10, TIA1, TIAM1, TIE1, TIMELESS, TIMM10, TIMM10B, TIMM17A, TKTL1, TLK2, TM2D1, TM6SF1, TMCO1, TMED2, TMED3, TMED5, TMEM135, TMEM14A, TMEM160, TMEM161B, TMEM177, TMEM208, TMEM230, TMEM258, TMEM267, TMEM35A, TMEM41B, TMEM63A, TMEM70, TMEM74, TMEM87B, TMEM9B, TMPRSS4, TMSB10, TMSB4X, TNFAIP2, TNFRSF10B, TNFRSF11B, TNFRSF18, TNFRSF21, TNFRSF25, TNFSF11, TNFSF14, TNFSF15, TNIP2, TNK1, TNKS, TNS1, TOMM20, TOMM22, TOMM70, TOP2A, TOP2B, TOPBP1, TOR1A, TOX3, TOX4, TP53, TP63, TPD52, TPI1, TPPP2, TPSAB1, TPSB2, TRA2B, TRADD, TRAPPC3, TRAPPC4, TRHDE, TRIB2, TRIM15, TRIM2, TRIM23, TRIM32, TRIM37, TRIM62, TRIOBP, TRMT112, TRO, TROAP, TRPC1, TRPV3, TRUB1, TSKU, TSN, TSNAX, TSPYL4, TTBK1, TTC19, TTC22, TTC33, TTLL5, TTPAL, TUBA1A, TUBA1B, TUBA1C, TUBB, TUBB2A, TUBB3, TUBG1, TUBG2, TUBGCP3, TUSC2, TUSC3, TXNIP, TXNRD1, UACA, UBA5, UBALD1, UBE2A, UBE2D4, UBE2I, UBE2K, UBE2L3, UBE2M, UBE2N, UBE2S, UBE4B, UBL3, UBXN2B, UBXN4, UCHL1, UCHL5, UFD1, UFM1, UHMK1, ULK2, UNC80, UNC93A, UPK1B, UQCRFS1, USF2, USH1C, USP10, USP12, USP14, USP15, USP25, USP32, USP46, USP7, UTP18, VAMP4, VAPA, VAT1, VDAC1, VGLL1, VIPR2, VNN2, VPS28, VSNL1, VWA1, VXN, WAPL, WARS1, WBP4, WDFY1, WDFY3, WDR26, WDR48, WFDC6, WHRN, WIZ, WNT6, WTAP, WTIP, WWC3, XPNPEP1, XPNPEP2, XRCC5, XRCC6, YAF2, YIPF5, YPEL5, YTHDC2, YWHAH, YWHAZ, ZBP1, ZBTB40, ZBTB47, ZBTB7B, ZC3H10, ZCCHC10, ZCCHC24, ZCCHC3, ZDHHC13, ZDHHC17, ZDHHC21, ZDHHC4, ZFAND1, ZFAND5, ZFP28, ZFR, ZMAT3, ZMIZ2, ZMYM4, ZMYND11, ZNF3, ZNF43, ZNF446, ZNF500, ZNF541, ZNF609, ZNF639, ZNF692, ZNF706, ZNF710, ZNF711, ZNF77, ZNHIT3, ZNRD2, ZSWIM8

Column: Table2.XLSX-Anterior_Cingulate_Cortex-Symbol
Genes (1632): A2M, AAGAB, AAMDC, AASDHPPT, ABCB4, ABCB9, ABCC3, ABCC6, ABCD4, ABCE1, ABCF1, ABCG2, ABHD10, ABHD13, ABHD14B, ABI1, ABI2, ABR, ABRAXAS2, ACACB, ACADL, ACAN, ACAT2, ACLY, ACOT7, ACOT8, ACSM1, ACSM3, ACTG1, ACTL6B, ACTL8, ACTR1A, ACTR2, ADAM33, ADAM7, ADAM9, ADAMTSL4, ADGRA2, ADGRB3, ADGRL2, ADH1B, ADH5, ADISSP, ADK, ADNP2, ADO, ADRA1D, ADSL, ADSS2, AFF1, AGA, AGK, AGRN, AHCY, AK5, AK9, AKAP3, AKAP8, AKT3, AKTIP, ALAS1, ALCAM, ALDH3B1, ALDOA, ALG13, ALG5, ALOX12, ALX3, AMBRA1, AMDHD2, ANAPC10, ANAPC5, ANK2, ANKH, ANKMY2, ANKRD12, ANKRD16, ANKRD40CL, ANKRD6, ANP32A, ANXA13, ANXA2, ANXA7, ANXA9, AOX1, AP1G1, AP1S1, AP2M1, AP3B2, AP5M1, APEX1, API5, APLP2, APOBEC2, APPL1, ARAP1, ARF4, ARF5, ARFGEF1, ARFGEF3, ARFIP2, ARHGAP33, ARHGDIG, ARHGEF1, ARHGEF15, ARHGEF9, ARID4A, ARIH1, ARL1, ARL8B, ARMC8, ARPC1A, ARPP21, ARR3, ARSD, ASB4, ASB9, ASCL3, ASGR2, ASMT, ATF2, ATG101, ATG12, ATG13, ATG5, ATL2, ATMIN, ATN1, ATOSB, ATOX1, ATP2A1, ATP2A3, ATP5F1A, ATP5MC1, ATP6V0A1, ATP6V0B, ATP6V0C, ATP6V0D1, ATP6V1A, ATP6V1B2, ATP6V1C1, ATP6V1E1, ATP6V1G2, ATRX, ATXN7L3B, AZIN1, B2M, B3GALNT1, B3GALT1, B4GALT1, B4GALT6, BABAM1, BABAM2, BBS5, BCAM, BCAP29, BCKDHA, BCKDK, BCL2L1, BCLAF1, BCLAF1P2, BECN1, BEX1, BEX4, BGN, BHLHE40, BICD2, BIRC5, BLK, BLTP1, BLTP3B, BMP1, BMP7, BMPR2, BNIP3, BPNT2, BRCC3, BST2, BTF3L4, BTN3A1, BTN3A2, BUB3, BZW1, C11orf16, C11orf21, C1QBP, C1orf21, C1orf216, C4orf33, C5orf22, C7, C8B, C8orf33, C9, CAB39, CACFD1, CACNA1I, CACNB2, CALB2, CALY, CAMK1G, CAMK2D, CAMKK2, CAMSAP1, CAMSAP2, CANX, CAP2, CAPN6, CAPN9, CAPRIN1, CAPZA2, CAPZB, CARD14, CARS1, CASD1, CASP10, CASR, CAV1, CAVIN3, CBLN3, CCDC25, CCDC28A, CCDC28B, CCDC32, CCDC97, CCL16, CCL17, CCL18, CCNB1, CCND2, CCNG2, CCNH, CCNJ, CCNT2, CCR4, CCR7, CCSER2, CCT2, CCT5, CD164, CD200, CD207, CD24, CD248, CD33, CD34, CD40, CD48, CD59, CD6, CDA, CDC14A, CDC25A, CDC27, CDC37L1, CDC40, CDC50A, CDC5L, CDH10, CDH15, CDHR5, CDK17, CDK5, CDK7, CDK8, CDKN2A, CDKN2D, CDR2, CDV3, CEACAM5, CEACAM6, CEACAM7, CELSR3, CEP170, CEP55, CEP57, CEP68, CERS6, CETN2, CETP, CFAP20, CFB, CHCHD2, CHCHD7, CHDH, CHIC1, CHMP1B, CHN1, CIAO2B, CIDEB, CIMIP6, CKAP5, CLASP2, CLCA1, CLCN3, CLCN4, CLCN7, CLDN18, CLDN4, CLDN8, CLINT1, CLPP, CLPTM1, CLTC, CMA1, CMAS, CMKLR1, CNBP, CNGB3, CNIH4, CNMD, CNOT7, CNOT8, CNST, CNTN1, CNTNAP2, COA1, COL11A2, COL1A1, COL6A1, COL8A2, COLEC10, COMMD10, COMMD9, COPS2, COPS8, COQ10B, COQ8B, CORO1A, CORO1C, COX6A1, COX6C, COX8A, CPB1, CPSF2, CREB1, CREM, CRHBP, CRHR2, CRIP2, CRLF2, CSF1, CSH1, CSHL1, CSNK1A1, CSNK1D, CSNK2A1, CSPG4, CST7, CSTF2T, CTAG1A, CTAG1B, CTAG2, CTDSPL2, CTF1, CUEDC2, CUL2, CUL3, CUTC, CXADR, CYB5B, CYC1, CYP21A2, CYP2C18, CYP2C9, CYP3A4, CYP3A7, CYP4F2, CYRIA, CYSRT1, CYTL1, DAGLB, DAPK2, DAZAP2, DCHS1, DCK, DCTD, DCTN4, DCTPP1, DCUN1D4, DCX, DDA1, DDOST, DDT, DDX10, DDX11, DDX42, DEFA4, DENND1C, DENND2D, DENND5B, DERL1, DGUOK, DHCR24, DHPS, DHRS11, DHRS7B, DHX15, DLAT, DLD, DLEC1, DLG1, DLG3, DLGAP1, DMWD, DNAJA1, DNAJA3, DNAJB9, DNAJC10, DNAJC12, DNAJC18, DNAJC6, DNAJC7, DNM3, DOCK6, DOK1, DPP3, DPP8, DPY19L1, DPYSL4, DR1, DRD3, DUSP3, DVL2, DYNC2LI1, DYRK2, EAPP, EBF1, EBF3, EBLN2, EDA, EDDM3B, EDEM3, EEF1E1, EFCC1, EFEMP2, EFR3A, EHD1, EIF1, EIF2B3, EIF2S1, EIF3I, EIF3J, EIF4B, EIF4E3, EIF4G3, EIF5A, EIF5AL1, EIPR1, ELMO1, ELMO2, ELOVL4, ELP5, EMB, EMC1, EMC3, EML1, ENC1, ENO1, ENPP4, ENSA, ENY2, EOLA1, EOLA2, EPAS1, EPB42, EPCIP, EPHA4, EPHX3, EPPIN, EPS8L1, EPX, ERBB4, ERC2, ERGIC1, ERI3, ERO1A, ESR1, ESR2, ETF1, EXOSC4, EXOSC5, EXTL2, F5, FAM107A, FAM114A1, FAM13A, FAM162A, FAM168B, FAM32A, FAM76B, FANCA, FARSA, FASLG, FASTK, FBXL15, FBXO21, FBXO28, FBXO3, FBXO34, FBXW11, FBXW2, FCAR, FCGBP, FDFT1, FDPS, FEN1, FEV, FGF1, FGF12, FGF14, FGF18, FGF23, FGF5, FHL1, FJX1, FKBP10, FKBP11, FLCN, FLNA, FLNB, FLOT1, FMO2, FOXC2, FOXD2, FOXI1, FOXJ3, FRMD3, FSD1L, FUCA1, FXR1, FXYD2, FXYD5, FYCO1, FYTTD1, FZD9, G2E3, G3BP2, GABARAPL2, GABRA5, GABRB3, GABRD, GAD1, GADD45GIP1, GALNT1, GALNT2, GAPDH, GATB, GATD3, GCLC, GDAP1, GDF15, GDI2, GEMIN2, GET3, GFI1, GFM2, GFPT1, GGT5, GH1, GH2, GHITM, GIN1, GJA4, GJB3, GLB1, GLO1, GLOD4, GLP1R, GLS, GLYAT, GMFB, GMPR2, GNAQ, GNB5, GNGT2, GOLGA5, GOLT1B, GORASP2, GP1BA, GPAA1, GPHN, GPNMB, GPR153, GPR22, GPR3, GPRASP1, GPS1, GPS2, GPX1, GPX4, GRIA1, GRIK1, GRIN2A, GRIN2B, GRPEL1, GSPT1, GTF2B, GTF2F1, GTF2H1, GTF2H5, GTF3C3, GTPBP4, GTPBP6, GTSE1, GUCY1B1, GULP1, GYPC, GZMA, HACD3, HAND2, HAP1, HBB, HBS1L, HCCS, HCRTR2, HGD, HHIPL2, HIC1, HIC2, HIGD1B, HIGD2A, HIKESHI, HKDC1, HLA-A, HLA-C, HLA-F, HMCES, HMG20B, HMGB3, HMGCR, HMGCS1, HMGN4, HMOX2, HNRNPA3, HNRNPC, HOXA11, HOXB8, HPCAL1, HRG, HS2ST1, HSD11B2, HSD17B14, HSF2, HSP90AB1, HSPA13, HSPA14, HSPA4, HSPA4L, HSPD1, HTATSF1, HTN3, HTR4, HTRA2, HYAL4, HYCC1, ICA1L, ICAM4, IDH3A, IDH3B, IDI1, IDS, IFI27, IFITM1, IFNA10, IFNA14, IFNA16, IFNA17, IFNA2, IFNA4, IFNA5, IFNA7, IFNG, IL15, IL1RN, IL20RB, IL22RA1, IL2RG, IL36A, IL9, ILF2, ILRUN, IMP3, IMP4, IMPA1, INPP4A, INPP5A, INSIG1, INSIG2, IQGAP1, ISCA1, ITGA10, ITGA7, ITGB4, ITIH5, ITM2A, ITPA, ITPR3, IVL, JAKMIP2, JMJD1C, JPT1, KBTBD2, KBTBD4, KCNAB1, KCNH6, KCNIP2, KCNJ3, KCNJ5, KCNJ8, KCNMB1, KCNMB3, KCTD16, KDELR2, KERA, KHNYN, KIAA0586, KIAA1549L, KIF20A, KIF2A, KIF3C, KIF4A, KIFAP3, KIR3DL1, KISS1, KLF9, KLHL7, KLK10, KLK13, KLK14, KLK2, KMT2B, KPNA1, KPNA3, KPNA5, KPNB1, KRT12, KRT35, KRT5, KRTAP1-1, KRTAP1-3, KSR1, L3MBTL1, LAMA3, LAMB2, LAMC2, LANCL1, LANCL2, LAP3, LCAT, LCMT1, LDHA, LDHB, LECT2, LEF1, LEPROTL1, LETMD1, LGALS8, LHX6, LIAS, LIMS2, LMBR1, LMBRD1, LMBRD2, LMNA, LMO4, LOX, LPO, LRP10, LRP12, LRP5, LRP8, LRRC7, LRRC8B, LSM12, LSM4, LSM7, LTBP2, LTK, LY6G5C, LYPLA1, LYRM1, MACO1, MACROH2A1, MAD2L1BP, MAGEC1, MAGED1, MAGEH1, MAGI1, MAK16, MAN1A1, MAN1A2, MAP1LC3B, MAP2K1, MAP2K4, MAP2K7, MAP4, MAP4K1, MAPK1, MAPK10, MAPK6, MAPK9, MARCKS, MASP1, MAST4, MAT2B, MBNL2, MC1R, MC2R, MCAT, MCF2, MCTP1, MDH1, MEAF6, MEAK7, MED12, MED13L, MED21, MED6, MED7, MED8, MEF2A, MEF2C, METTL13, MFAP4, MFF, MFN1, MFN2, MFNG, MFSD12, MGST2, MIER2, MIER3, MIF, MINDY3, MKI67, MKRN1, MKS1, MLH1, MLLT11, MMP19, MMP25, MMP26, MMP7, MOB4, MORF4L2, MPHOSPH9, MPI, MPO, MPP1, MPZ, MRPL13, MRPL17, MRPL35, MRPL39, MRPL44, MRPL46, MRPL49, MRPS10, MRPS11, MRPS17, MRPS2, MRPS27, MRPS30, MRPS34, MRPS35, MRPS7, MRS2, MS4A12, MS4A2, MS4A5, MSH2, MSMO1, MSR1, MSRB3, MTCH2, MTDH, MTMR2, MTMR4, MUC1, MUC16, MUC3A, MUC4, MUTYH, MVK, MVP, MYB, MYH14, MYH15, MYH2, MYO16, MYO7A, MYOM1, MYSM1, N4BP2L1, NAA50, NAALADL1, NAGK, NALF2, NAMPT, NAPG, NAV3, NBN, NCK1, NCOA1, NCOR1, NCOR2, NDFIP2, NDN, NDRG3, NDUFA2, NDUFAF4, NDUFB11, NDUFB6, NDUFS3, NECAP1, NECTIN3, NEDD8, NEGR1, NEK8, NFATC1, NFKB2, NFYB, NFYC, NHSL1, NID1, NIPSNAP1, NIPSNAP2, NKX3-1, NLGN1, NNAT, NNT, NOAZFP, NOLC1, NOMO3, NONO, NOP10, NOP16, NOTCH3, NOVA1, NOX1, NPIPA1, NPIPA2, NPIPA3, NPIPA5, NPIPA7, NPIPA8, NPR3, NPTN, NQO1, NR0B2, NR5A2, NRBP1, NRIP1, NSDHL, NSF, NTF3, NTRK3, NUDT11, NUDT21, NUDT4, NUDT4B, NUP210, NUP50, NUP58, NYX, OAS3, OASL, OAZ1, OAZ2, OLAH, OPA1, OPCML, OPN1SW, OR3A1, OR7C1, ORC1, ORC4, ORC5, OSBP, OSTM1, OTUB1, OXR1, P2RY2, P3H1, P4HB, PADI4, PAFAH1B1, PAFAH1B3, PANK3, PANX1, PAPPA, PAPSS2, PARD3, PARP12, PASK, PATL1, PATZ1, PAX3, PAX8, PBX1, PBXIP1, PCCB, PCDHA9, PCDHB12, PCLAF, PCMT1, PCYT1B, PDCD6, PDE4B, PDGFRB, PDHB, PDIA6, PDK2, PDS5A, PDS5B, PDZK1IP1, PEF1, PELO, PENK, PEX11B, PEX14, PEX19, PEX2, PEX3, PEX5, PFDN2, PGAM1, PGAM4, PGF, PGK1, PGM2L1, PGR, PGRMC1, PHF8, PIAS1, PIAS2, PID1, PIH1D1, PIK3CA, PIK3CB, PIK3CD, PIK3R1, PIN1, PISD, PITHD1, PIWIL2, PJA2, PKIA, PKLR, PLA2G5, PLAA, PLAAT1, PLCB1, PLCD1, PLCL2, PLD3, PLK2, PLOD1, PMM1, PMPCA, PNLIP, PNMA8A, PNO1, PODNL1, POFUT2, POLB, POLE3, POLQ, POLR2C, POLR2E, POLR2G, PON1, POP7, POPDC2, POU2F2, POU3F1, POU5F1, POU5F1B, PPIF, PPIL2, PPIP5K1, PPM1A, PPM1E, PPP1CA, PPP1R2B, PPP2CA, PPP2R2A, PPP2R5C, PPP2R5E, PPP3CB, PPP3R1, PPP6C, PQBP1, PRDX3, PREPL, PRKACB, PRKAG2, PRKAR1A, PRKCB, PRKD2, PRKDC, PRKX, PRMT2, PRMT2IP, PRMT5, PRNP, PROP1, PRP4K, PRPF18, PRPS1, PRR16, PSD3, PSG5, PSG6, PSG9, PSIP1, PSMB1, PSMB3, PSMB4, PSMB5, PSMB6, PSMC3, PSMC3IP, PSMC6, PSMD10, PSMD11, PSMD8, PSPC1, PSTPIP1, PTAFR, PTGES, PTGES3, PTH, PTP4A1, PTPN11, PTPN4, PTPRD, PTPRH, PTPRR, PUF60, PUM1, PXDN, RAB11FIP2, RAB14, RAB21, RAB22A, RAB28, RAB33A, RAB3B, RAB3GAP1, RAB5A, RAB6A, RAB6B, RABAC1, RABEP1, RABIF, RAD1, RAD21, RAD51C, RAD54L, RAE1, RAMP2, RANBP2, RANBP9, RANGAP1, RAP1GDS1, RASA1, RASL12, RBBP4, RBFOX2, RBM11, RBM12, RBM18, RBM22, RBM23, RBM25, RBPMS, RCOR3, REEP1, REEP5, REXO2, RFC3, RFX1, RGPD1, RGPD2, RGPD3, RGPD4, RGPD5, RGPD6, RGPD8, RGS1, RGS3, RGS4, RGS7, RHAG, RHO, RHOA, RHOT1, RICTOR, RIOK3, RIOX2, RIT2, RMND1, RNASE2, RNASE3, RNASEH1, RNASET2, RND3, RNF103, RNF14, RNF146, RNF186, RNF19B, RNF34, RNF38, RNF41, RNMT, ROBO3, ROR1, RPA2, RPA3, RPL29, RPP14, RPRD1A, RPS4X, RPS6KA3, RPS6KC1, RRAGB, RRM1, RRN3, RRP15, RSBN1, RTEL1, RTN3, RWDD2A, S100A14, SACS, SAE1, SAGE1, SARDH, SCAF8, SCAMP1, SCAND1, SCG2, SCMH1, SCNN1B, SCRIB, SDHAF1, SDHB, SDHC, SEC13, SEC23A, SEC23IP, SEC24B, SEH1L, SELENOW, SEMA3G, SEPHS2, SEPSECS, SERINC3, SERPINF1, SERPINF2, SESN3, SETX, SF3A3, SF3B5, SFTPB, SGCA, SGPP1, SH2D3A, SHOC2, SIAH1, SIGLEC7, SIM2, SKAP2, SKIC3, SKP1, SLAIN2, SLBP, SLC19A1, SLC1A1, SLC1A7, SLC22A2, SLC22A6, SLC25A11, SLC25A14, SLC25A27, SLC25A3, SLC25A32, SLC25A36, SLC25A46, SLC26A3, SLC2A13, SLC2A4RG, SLC34A1, SLC35B1, SLC39A6, SLC39A8, SLC44A5, SLC4A8, SLC6A15, SLC6A2, SLC7A5, SLC9A6, SLK, SMAD2, SMAD6, SMAP1, SMARCA1, SMARCA2, SMIM7, SMO, SMS, SMTN, SMYD3, SNAI1, SNAP25, SNAPC3, SNCA, SNED1, SNRPB, SNUPN, SNW1, SNX10, SNX17, SNX2, SNX4, SOCS5, SOD1, SORBS3, SOX13, SOX17, SP140, SPAG11A, SPAG11B, SPATA7, SPG21, SPINK5, SPINT2, SPIRE1, SPN, SPRED1, SPTBN1, SPTLC1, SQLE, SRCAP, SRD5A1, SRP72, SRPK2, SRPK3, SRRM2, SRSF10, SRSF3, SRSF7, SS18L2, SSBP2, SSH3, SSR2, SST, SSX2IP, SSX3, ST3GAL4, ST3GAL5, ST6GALNAC2, ST6GALNAC5, STAG3, STAU2, STIP1, STMN1, STOML2, STX4, STXBP5, STYK1, STYXL1, SUCLG1, SULT1B1, SULT1C2, SULT2A1, SUPT16H, SUPT4H1, SUSD4, SYCP1, SYDE1, SYMPK, SYN2, SYNJ1, SYNPO, TAB1, TACR1, TACSTD2, TAF7, TAF9, TAF9B, TAGLN3, TAS2R9, TASP1, TBC1D9, TBCB, TBCC, TBL1X, TBL1XR1, TBX1, TBX2, TBX21, TBX5, TCAIM, TCEAL1, TCERG1, TCF3, TCF7, TCHH, TCIRG1, TENT5C, TES, TFAP2A, TFEB, TFPI2, TGFBR2, TGIF2, THAP10, TIA1, TIAM1, TIE1, TIMELESS, TIMM10, TIMM10B, TIMM17A, TKTL1, TLK2, TM2D1, TM6SF1, TMCO1, TMED2, TMED3, TMED5, TMEM135, TMEM14A, TMEM160, TMEM161B, TMEM177, TMEM208, TMEM230, TMEM258, TMEM267, TMEM35A, TMEM41B, TMEM63A, TMEM70, TMEM74, TMEM87B, TMEM9B, TMPRSS4, TMSB10, TMSB4X, TNFAIP2, TNFRSF10B, TNFRSF11B, TNFRSF18, TNFRSF21, TNFRSF25, TNFSF11, TNFSF14, TNFSF15, TNIP2, TNK1, TNKS, TNS1, TOMM20, TOMM22, TOMM70, TOP2A, TOP2B, TOPBP1, TOR1A, TOX3, TOX4, TP53, TP63, TPD52, TPI1, TPPP2, TPSAB1, TPSB2, TRA2B, TRADD, TRAPPC3, TRAPPC4, TRHDE, TRIB2, TRIM15, TRIM2, TRIM23, TRIM32, TRIM37, TRIM62, TRIOBP, TRMT112, TRO, TROAP, TRPC1, TRPV3, TRUB1, TSKU, TSN, TSNAX, TSPYL4, TTBK1, TTC19, TTC22, TTC33, TTLL5, TTPAL, TUBA1A, TUBA1B, TUBA1C, TUBB, TUBB2A, TUBB3, TUBG1, TUBG2, TUBGCP3, TUSC2, TUSC3, TXNIP, TXNRD1, UACA, UBA5, UBALD1, UBE2A, UBE2D4, UBE2I, UBE2K, UBE2L3, UBE2M, UBE2N, UBE2S, UBE4B, UBL3, UBXN2B, UBXN4, UCHL1, UCHL5, UFD1, UFM1, UHMK1, ULK2, UNC80, UNC93A, UPK1B, UQCRFS1, USF2, USH1C, USP10, USP12, USP14, USP15, USP25, USP32, USP46, USP7, UTP18, VAMP4, VAPA, VAT1, VDAC1, VGLL1, VIPR2, VNN2, VPS28, VSNL1, VWA1, VXN, WAPL, WARS1, WBP4, WDFY1, WDFY3, WDR26, WDR48, WFDC6, WHRN, WIZ, WNT6, WTAP, WTIP, WWC3, XPNPEP1, XPNPEP2, XRCC5, XRCC6, YAF2, YIPF5, YPEL5, YTHDC2, YWHAH, YWHAZ, ZBP1, ZBTB40, ZBTB47, ZBTB7B, ZC3H10, ZCCHC10, ZCCHC24, ZCCHC3, ZDHHC13, ZDHHC17, ZDHHC21, ZDHHC4, ZFAND1, ZFAND5, ZFP28, ZFR, ZMAT3, ZMIZ2, ZMYM4, ZMYND11, ZNF3, ZNF43, ZNF446, ZNF500, ZNF541, ZNF609, ZNF639, ZNF692, ZNF706, ZNF710, ZNF711, ZNF77, ZNHIT3, ZNRD2, ZSWIM8
